Paper: PMC7082311
Gene lists read by software from the paper's tables and supplementary files (Rummagene). Names were converted to human gene symbols, whatever the organism studied; row order is not kept.

Column: fncel-14-00039.nxml--Gene
Caption: recent experimental evidence linking neurodevelopmental disorders with epilepsy to genes of the autophagy/lysosomal systems (**Table 1**)  List autophagy/lysosomal genes involved in neurodevelopmental disorders with epilepsyTSC1 TSC2TBCKVPS15WDR45EPG5SNX14ATP6V1AATP6AP2DMXL2
Genes (8): SNX14, EPG5, DMXL2, PIK3R4, TBCK, WDR45, ATP6V1A, ATP6AP2
